Paper: PMC5958093 (part 1 of 3)
Source: Rummagene, which extracts columns of genes from supplementary tables. Genes are given as human symbols even where the study used another organism, and not in the table's order.

Column: 41598_2018_26081_MOESM7_ESM.xlsx-switch_biotype_Suva_et_al-switch_name; 41598_2018_26081_MOESM6_ESM.xlsx-switch_Suva_et_al-switch_name
Caption: Supplementary Table S6
Genes (314): A4GALT ABAT ABCA3 ACSS1 ACTN1 ADAM11 ADGRG1 ADGRL3 AIF1L ALDH5A1 ARHGAP10 ARHGAP24 ARHGAP42 ARHGDIG ARK2C ASCL1 ASPNAT ASRGL1 ATP1B2 ATXN1 B3GAT1 B4GALNT4 BCAN BCHE BCL7A BGN BMP7 BMP8B BRME1 BRSK2 C1orf198 C2orf72 C3orf70 CA14 CABP4 CADM4 CAMKK1 CAMKV CCDC78 CCDC88C CCN2 CD109 CDC42EP3 CDCA7 CELF2 CENPV CERS1 CERS4 CHADL CITED1 CITED2 CKB CKMT1A CLMB CLUL1 CMTM8 CNN2 COBL COL20A1 COL9A3 COLGALT2 CORO7 CPXM1 CRISPLD1 CTSV CTXN1 DBNDD1 DHODH DHRS13 DIPK2B DIRAS1 DIXDC1 DNAH9 DNASE1L1 DNM1 EDIL3 EFEMP1 ELOVL2 ENHO ENOSF1 EPHB3 ETV1 ETV4 EYA2 F12 FABP7 FAM178B FBN1 FCHO1 FDFT1 FGFBP3 FHIT FLNB FNDC10 FOS FOSB FOSL1 FOXJ1 FREM2 FUT9 FXYD5 FZD7 GAB2 GADD45B GAS7 GASK1A GCSH GLB1L2 GLDC GLMP GNG2 GNG4 GNG7 GOLM1 GPM6B GPR155 GPRC5B GRIK3 GYG2 H1-10 HES6 HEY2 HLA-E HMGCS1 HOXA10 HRK ICA1 IGFBP7 IGSF11 IGSF3 IL1R1 IL4R IQCK ISYNA1 ITGA1 ITIH6 KCNIP2 KCNJ10 KCNQ2 KIF21A KLF15 LAMA1 LAMA4 LAMC3 LAMP2 LAPTM4B LDLRAD3 LGI2 LHFPL4 LIFR LMCD1 LMTK1 LPL LRP8 LRRTM2 LSAMP LTBP1 MACROD1 MAGED2 MANEAL MAP2 MAP6D1 MARCKSL1 MAST1 MBNL1 MBNL3 MDFI MDGA2 MERTK METRN MEX3A MGAT4A MMP15 MMP24 MOSPD2 MTSS1 MYBL2 MYH14 MYLK MYRF NALF2 NCAN NDRG2 NKAIN1 NLGN3 NLGN4X NOL12 NOP56 NOTCH1 NOVA1 NR4A1 NRARP NRGN NT5M NUAK1 NUP210 OLIG1 OLIG2 OSR2 OXCT2 P2RX5 P2RX7 PAFAH1B3 PALD1 PAQR6 PAQR9 PCDH7 PCOLCE2 PCSK2 PDE3B PDLIM3 PEG3 PELI1 PHF21B PIF1 PLAAT1 PLD6 PLP1 PMP2 PODXL2 POU3F2 POU3F3 PPP1R14C PPP2R2B PREX1 PRR22 PTPRZ1 RAB33A RAC3 RAP1GAP RAPGEF4 RASL10B RBM38 RCOR2 RHPN1 RIPPLY2 RLBP1 RNF135 RNF144A RNF157 RTN4RL2 S100B SAPCD1 SAPCD2 SBK1 SCARB1 SCG3 SCRG1 SEC11C SEMA6A SFMBT2 SHROOM4 SINHCAF SLAIN1 SLC1A1 SLC1A3 SLC25A13 SLC35F1 SLC38A2 SLC43A2 SLC47A1 SLC5A12 SLC6A11 SLCO3A1 SLCO4A1 SMAD6 SMIM45 SNED1 SORBS2 SORL1 SOX1 SOX2 SOX5 SOX6 SOX8 SPSB4 SPTBN1 SPTBN2 SQLE ST3GAL6 STING1 SYNE3 TAFA5 TBC1D2B TBCEL TCFL5 TERT TEX15 TIFA TIMP4 TM7SF2 TMEM145 TMEM170B TMEM229B TMPRSS5 TOP1MT TPD52 TRAF4 TRAP1 TRIL TRIM38 TTC39C TTYH1 TUBB2B TYMS UCP2 UNC80 VASP VWA1 VXN WNK2 WWC1 ZDHHC22 ZNF276

Column: 41598_2018_26081_MOESM7_ESM.xlsx-switch_TF_Suva_et_al-HGNC_symbol
Caption: Supplementary Table S6
Genes (29): ASCL1 CITED1 CITED2 ETV1 ETV4 FOS FOSB FOSL1 FOXJ1 GAS7 HES6 HEY2 KLF15 MYBL2 NOTCH1 NR4A1 OLIG1 OLIG2 PEG3 POU3F2 POU3F3 RCOR2 SMAD6 SOX1 SOX2 SOX5 SOX6 SOX8 TCFL5

Column: 41598_2018_26081_MOESM7_ESM.xlsx-switch_biotype_Schulte_et_al-switch_name; 41598_2018_26081_MOESM6_ESM.xlsx-switch_Schulte_et_al-switch
Caption: Supplementary Table S6
Genes (156): ADORA2B AKR1C2 ALPK2 AMIGO2 ANLN AOPEP AOX1 APOBEC3B ARHGAP18 AXL BAG2 BCAR3 BDNF BICC1 BNC2 C12orf75 CAV1 CCN1 CCN2 CCPG1 CD109 CD55 CD70 CDC42EP3 CENPW CEP55 CLMP CMKLR2 CNN2 COL12A1 COL5A1 COL6A3 CPA4 CPS1 DAB2 DCBLD1 DEPDC1 DEPDC7 ECM1 EDIL3 ELF4 ELL2 EOGT EPHA2 EVA1A FAT4 FBN1 FHL2 FLNB FOSL1 FXYD5 GLIPR1 GLT8D2 GPR176 GPX8 GULP1 HMMR HOXC6 HS3ST3A1 IGFBP6 IL13RA1 IL15 IL1R1 IL7R IRS1 IRX3 ITGA3 ITGA5 KCNN4 KDELR3 KLF5 LACTB LOX LOXL1 LOXL2 LRIG3 MAGEA6 MASTL MET MICA MICAL2 MICB MLPH MME MSC MSRB3 MTFR2 MVP MYH9 MYOF NABP1 NAT1 NCEH1 NECTIN3 NEIL3 NEXN NQO1 NT5DC1 NUS1 PAWR PERP PHACTR2 PHLDA2 PLAUR PLCB4 PLK1 PLK2 PLP2 PMAIP1 POPDC3 PROCR PRR16 PRSS23 PTGFR RAB27A RBM24 RRAS2 S100A2 SASS6 SDC1 SEMA3C SGMS2 SKA1 SLC12A8 SLC16A7 SLC25A43 SLFN5 SMAD3 SMAD7 SMAGP SMTN SNAI2 SPHK1 SRD5A1 STC2 STEAP1 STXBP5 SVIL SYNC TBX3 TCF19 TENM3 TFAP2C THBS1 TK1 TNFAIP8 TOX2 TPBG TRAM2 TTF2 TWIST1 TWIST2 ULBP2 VANGL1 VEGFC WNT5A

Column: 41598_2018_26081_MOESM7_ESM.xlsx-switch_TF_Schulte_et_al-HGNC_symbol
Caption: Supplementary Table S6
Genes (17): ELF4 FHL2 FOSL1 HOXC6 KLF5 MSC PAWR SMAD3 SMAD7 SNAI2 TBX3 TCF19 TFAP2C TTF2 TWIST1 TWIST2 WNT5A

Column: 41598_2018_26081_MOESM8_ESM.xlsx-19_TPC-specificTFs-TPC-specific_TF
Caption: Supplementary Table S7
Genes (19): ASCL1 CITED1 HES6 HEY2 KLF15 LHX2 MYCL OLIG1 OLIG2 POU3F2 POU3F3 RFX4 SALL2 SOX1 SOX2 SOX21 SOX5 SOX8 VAX2

Column: 41598_2018_26081_MOESM8_ESM.xlsx-13_TPC-specif_TFs-switch-TPC-specific_TF_switch
Caption: Supplementary Table S7
Genes (13): ASCL1 CITED1 HES6 HEY2 KLF15 OLIG1 OLIG2 POU3F2 POU3F3 SOX1 SOX2 SOX5 SOX8

Column: 41598_2018_26081_MOESM9_ESM.xlsx-GO-switch-biomart-Switch_Gene; 41598_2018_26081_MOESM9_ESM.xlsx-GOslim-switch-biomart-Switch_gene
Caption: Supplementary Table S8
Genes (293): A4GALT ABAT ABCA3 ACSS1 ACTN1 ADAM11 AIF1L ALDH5A1 ARHGAP10 ARHGAP24 ARHGAP42 ARHGDIG ARK2C ASCL1 ASPNAT ASRGL1 ATP1B2 ATXN1 B3GAT1 B4GALNT4 BCAN BCHE BCL7A BGN BMP7 BMP8B BRME1 BRSK2 C1orf198 CA14 CABP4 CADM4 CAMKK1 CAMKV CCDC78 CCDC88C CCN2 CD109 CDC42EP3 CDCA7 CELF2 CENPV CERS1 CERS4 CHADL CITED1 CITED2 CKB CKMT1A CLUL1 CMTM8 CNN2 COBL COL20A1 COL9A3 CORO7 CPXM1 CRISPLD1 CTXN1 DBNDD1 DHODH DHRS13 DIPK2B DIRAS1 DIXDC1 DNAH9 DNASE1L1 DNM1 EDIL3 EFEMP1 ELOVL2 ENHO ENOSF1 EPHB3 ETV1 ETV4 EYA2 F12 FABP7 FBN1 FCHO1 FDFT1 FGFBP3 FHIT FLNB FOS FOSB FOSL1 FOXJ1 FREM2 FUT9 FXYD5 FZD7 GAB2 GADD45B GAS7 GASK1A GCSH GLB1L2 GLDC GNG2 GNG4 GNG7 GOLM1 GPM6B GPR155 GPRC5B GRIK3 GYG2 H1-10 HES6 HEY2 HLA-E HMGCS1 HOXA10 HRK ICA1 IGFBP7 IGSF11 IGSF3 IL1R1 IL4R ISYNA1 ITGA1 ITIH6 KCNIP2 KCNJ10 KCNQ2 KIF21A KLF15 LAMA1 LAMA4 LAMC3 LAMP2 LAPTM4B LDLRAD3 LGI2 LHFPL4 LIFR LMCD1 LMTK1 LPL LRP8 LRRTM2 LSAMP LTBP1 MACROD1 MAGED2 MANEAL MAP2 MAP6D1 MARCKSL1 MAST1 MBNL1 MBNL3 MDFI MDGA2 MERTK METRN MEX3A MGAT4A MMP15 MMP24 MOSPD2 MTSS1 MYBL2 MYH14 MYLK NALF2 NCAN NDRG2 NKAIN1 NLGN3 NLGN4X NOL12 NOP56 NOTCH1 NOVA1 NR4A1 NRARP NRGN NT5M NUAK1 NUP210 OLIG1 OLIG2 OSR2 OXCT2 P2RX5 P2RX7 PAFAH1B3 PAQR6 PAQR9 PCDH7 PCOLCE2 PCSK2 PDE3B PDLIM3 PEG3 PELI1 PHF21B PIF1 PLD6 PLP1 PMP2 PODXL2 POU3F2 POU3F3 PPP1R14C PPP2R2B PREX1 PTPRZ1 RAB33A RAC3 RAP1GAP RAPGEF4 RASL10B RBM38 RCOR2 RHPN1 RIPPLY2 RLBP1 RNF135 RNF144A RNF157 RTN4RL2 S100B SAPCD2 SBK1 SCARB1 SCG3 SCRG1 SEC11C SEMA6A SFMBT2 SHROOM4 SINHCAF SLC1A1 SLC1A3 SLC25A13 SLC35F1 SLC38A2 SLC43A2 SLC47A1 SLC5A12 SLC6A11 SLCO3A1 SLCO4A1 SMAD6 SNED1 SORBS2 SORL1 SOX1 SOX2 SOX5 SOX6 SOX8 SPSB4 SPTBN1 SPTBN2 SQLE ST3GAL6 STING1 TAFA5 TBC1D2B TBCEL TCFL5 TERT TEX15 TIFA TIMP4 TM7SF2 TMEM145 TMEM170B TMEM229B TMPRSS5 TOP1MT TPD52 TRAF4 TRAP1 TRIL TRIM38 TTYH1 TUBB2B TYMS UCP2 UNC80 VASP VWA1 WNK2 WWC1 ZDHHC22 ZNF276

Column: 41598_2018_26081_MOESM5_ESM.xlsx-attribute_Suva_et_al-nodeName; 41598_2018_26081_MOESM2_ESM.xlsx-DEGs_Suva_et_al-gene_name
Caption: Supplementary Table S4
Genes (1335): A4GALT ABAT ABCA1 ABCA3 ABCC3 ABHD8 ABI3BP ABLIM3 ACAP3 ACSBG1 ACSL5 ACSM2A ACSS1 ACTA2 ACTC1 ACTN1 ACTN2 ADA ADA2 ADAM11 ADAMTS1 ADAMTS5 ADAMTS6 ADAMTS9 ADGRA1 ADGRB1 ADGRG1 ADGRG4 ADGRL3 ADGRV1 ADM ADRA1B ADRA1D ADRB2 ADTRP AFAP1 AFF3 AFP AHNAK AHNAK2 AIF1L AIG1 AJUBA AK5 AKR1B10 AKR1C1 ALDH1L2 ALDH5A1 ALG2 ALPK2 AMIGO2 ANGPT1 ANKRD20A1 ANPEP ANTXR2 ANXA2 ANXA5 AOPEP AOX1 APBA2 APCDD1L APOC2 APOD APOL3 APPL2 ARC ARHGAP10 ARHGAP18 ARHGAP23 ARHGAP24 ARHGAP42 ARHGDIG ARHGEF17 ARHGEF28 ARK2C ARL14 ARL4D ARMCX1 ARMCX2 ARPC1B ARSJ ASCL1 ASIC4 ASPN ASPNAT ASRGL1 ASS1 ASTN1 ATCAY ATF3 ATG4A ATOSB ATP10B ATP10D ATP1A2 ATP1A3 ATP1B2 ATP2B4 ATP8B1 ATXN1 AVPI1 AXL AZGP1 B3GALT4 B3GAT1 B3GNT9 B4GALNT3 B4GALNT4 BAALC BACE1 BAG3 BAIAP2L1 BASP1 BCAN BCAR3 BCAS1 BCHE BCL2L1 BCL7A BDH1 BDNF BEND6 BGN BHLHE40 BICC1 BMAL2 BMF BMP7 BMP8B BMPER BPGM BRME1 BRSK2 BST1 BTBD6 BTN3A3 C12orf75 C16orf89 C1R C1S C1orf115 C1orf198 C1orf21 C1orf226 C1orf94 C2CD4D C2orf72 C3orf70 C8orf48 CA14 CABP4 CACNA1H CACNG4 CADM4 CALCOCO2 CALD1 CALHM5 CAMK1 CAMKK1 CAMKV CAPG CASP1 CASP4 CASP5 CAST CAV1 CAV2 CAVIN1 CBX7 CCDC186 CCDC78 CCDC80 CCDC88C CCL2 CCL26 CCN1 CCN2 CCND2 CCNDBP1 CCPG1 CD109 CD151 CD24 CD274 CD2AP CD44 CD55 CD59 CDC42EP3 CDCA7 CDH11 CDH3 CDHR1 CDIP1 CDK15 CEBPA CEBPB CELF2 CELSR2 CELSR3 CEMIP CENPV CERCAM CERS1 CERS4 CFH CFHR1 CFL2 CH25H CHAC1 CHADL CHD7 CHDH CHRM1 CHRM2 CHST1 CHST11 CHST6 CHSY3 CIMIP2C CITED1 CITED2 CKB CKMT1A CLCF1 CLDN1 CLIC3 CLIP4 CLMB CLMP CLSTN2 CLSTN3 CLUL1 CMTM5 CMTM7 CMTM8 CNN1 CNN2 CNTFR COBL COL12A1 COL18A1 COL19A1 COL1A1 COL1A2 COL20A1 COL21A1 COL3A1 COL5A1 COL5A2 COL6A1 COL6A2 COL6A3 COL7A1 COL8A1 COL8A2 COL9A1 COL9A3 COLGALT2 COPZ2 CORO7 CPA4 CPE CPLX1 CPNE4 CPQ CPT1C CPVL CPXM1 CPZ CRABP2 CRIM1 CRIP1 CRISPLD1 CRLF1 CRYAB CSAG1 CSDC2 CSGALNACT1 CSPG5 CSRP1 CTF1 CTNND2 CTNS CTSB CTSD CTSL CTSV CTXN1 CX3CL1 CXCL12 CXCL8 CXCR5 CYB561 CYB5R2 CYBRD1 CYFIP2 CYGB CYLD CYRIB CYTH3 DAAM2 DAB2 DACT1 DAPK1 DBI DBNDD1 DCBLD2 DCN DCX DDR2 DDX60 DEPP1 DGAT2 DHODH DHRS13 DHX58 DIPK2B DIRAS1 DIXDC1 DKK1 DKK3 DLK1 DLL1 DLL3 DLX2 DMKN DNAH9 DNAJB4 DNAJB9 DNAJC15 DNASE1L1 DNM1 DOCK10 DOK5 DPF1 DPP6 DPYSL5 DSE DSP DUSP23 DYNLT3 ECM1 EDIL3 EDN1 EDNRA EEF1A2 EFEMP1 EFEMP2 EHD2 ELF4 ELK3 ELL2 ELMO1 ELOVL2 EMILIN3 EMP1 ENHO ENOSF1 EPAS1 EPG5 EPHA2 EPHA4 EPHA5 EPHB2 EPHB3 EPHX2 EPS8L2 ERMN ETV1 ETV4 ETV5 EVC2 EVI2A EXT1 EXTL1 EYA2 F12 F2R F2RL2 F3 F8 FABP5 FABP7 FAM114A1 FAM13C FAM167A FAM178B FAM180A FAM181B FAM20C FAM222A FAM241A FAP FAR2 FAS FAT1 FAT4 FBLL1 FBLN5 FBN1 FBN3 FBXO32 FBXO41 FBXO8 FBXW4 FCHO1 FDFT1 FGF14 FGF7 FGFBP3 FGL2 FHIT FHL1 FHL2 FIBCD1 FILIP1L FLNB FLNC FLRT2 FMN1 FMN2 FN1 FNDC10 FOLH1 FOS FOSB FOSL1 FOSL2 FOXC2 FOXD1 FOXJ1 FOXL1 FREM2 FRMD4A FRMD6 FSIP1 FST FSTL1 FURIN FUT9 FXYD1 FXYD5 FXYD6 FXYD7 FZD2 FZD3 FZD7 FZD8 G0S2 GAB2 GABARAPL1 GABRA5 GABRD GAD1 GADD45B GADD45G GALC GALNT10 GALNT5 GAREM2 GAS1 GAS6 GAS7 GASK1A GASK1B GBP1 GBP2 GBP3 GCK GCNT4 GCSH GDAP1L1 GDF6 GDPD5 GEM GFPT2 GJA1 GJB1 GLB1L2 GLCCI1 GLDC GLIPR1 GLIS1 GLMP GLRX GLS GLT8D2 GNG2 GNG4 GNG7 GOLM1 GPM6A GPM6B GPR155 GPR176 GPR68 GPRC5B GPRC5C GPX8 GREM1 GREM2 GRHL1 GRIK3 GRN GYG2 H1-10 HACD1 HAPLN4 HBA1 HBEGF HEBP2 HECW1 HECW2 HEG1 HEPH HERC3 HERC5 HERC6 HES6 HEY2 HFE HIC1 HIP1R HIVEP2 HIVEP3 HLA-B HLA-C HLA-E HMGCS1 HOMER1 HOXA10 HOXB2 HOXB3 HOXB4 HOXB6 HOXB7 HOXB9 HRCT1 HRH1 HRK HS3ST3B1 HS6ST2 HSD17B2 HSD3B7 HSPA1A HSPA2 HSPB6 HTATIP2 HTRA3 HYI ICA1 ID1 ID4 IER3 IFI27L2 IFI35 IFI44 IFITM1 IFITM10 IFITM2 IFITM3 IGFBP4 IGFBP5 IGFBP6 IGFBP7 IGIP IGSF11 IGSF3 IL11 IL15 IL15RA IL1R1 IL32 IL4R IL6 IL7R IMPA2 INAVA INHBA INPP1 INSIG2 INSM1 INSYN2B IQCK IRAK2 IRF1 IRF9 IRS1 ISY1-RAB43 ISYNA1 ITGA1 ITGA11 ITGA3 ITGA5 ITGB1 ITGB2 ITGB5 ITGBL1 ITIH6 ITPRIP ITPRIPL2 JHY JPH4 KBTBD11 KCNAB3 KCND2 KCNF1 KCNG1 KCNH2 KCNIP1 KCNIP2 KCNJ10 KCNN4 KCNQ2 KCTD11 KIF1A KIF21A KIF5C KIRREL1 KIRREL3 KITLG KLF10 KLF15 KLF5 KLF7 KLHDC8A KLHL23 KNOP1 KRT14 KRT16 KRT17 KRT18 KRT7 KRTAP1-5 LAMA1 LAMA4 LAMB3 LAMC3 LAMP2 LAMP5 LAPTM4B LATS2 LAYN LBH LDHA LDLRAD3 LGALS1 LGALS3 LGALS9 LGI2 LHFPL3 LHFPL4 LHX2 LIF LIFR LIMCH1 LIMS2 LINGO1 LKAAEAR1 LMCD1 LMO7 LMOD1 LMTK1 LOX LOXL1 LOXL2 LPL LPXN LRMDA LRP10 LRP4 LRP8 LRRC15 LRRC17 LRRC4 LRRK2 LRRTM2 LSAMP LTBP1 LTBP2 LUM LURAP1L LY96 LYPD6B LYSMD3 MACROD1 MAFK MAGEA12 MAGEC2 MAGED2 MAMDC2 MAN1A1 MAN1C1 MAN2B2 MANEAL MAP10 MAP1LC3A MAP2 MAP3K1 MAP3K7CL MAP6D1 MAPK4 MAPK7 MAPK8IP2 MARCHF4 MARCKSL1 MAST1 MBNL1 MBNL2 MBNL3 MCF2L MDFI MDGA1 MDGA2 ME1 ME3 MEAK7 MERTK MET METRN MEX3A MFAP2 MFAP4 MFAP5 MFRP MGARP MGAT4A MIA MICA MICAL2 MICB MKX MLC1 MLPH MME MMP1 MMP14 MMP15 MMP2 MMP24 MN1 MNX1 MOCS1 MOSPD2 MOXD1 MPP4 MPP7 MR1 MRC2 MSC MSRB3 MT1E MT3 MTMR11 MTSS1 MVP MXRA5 MXRA7 MXRA8 MYADM MYBL1 MYBL2 MYD88 MYH11 MYH14 MYH9 MYL12A MYL9 MYLK MYO1C MYO1D MYO1E MYOF MYRF MYT1 NABP1 NALF1 NALF2 NAT1 NAV3 NBR1 NCALD NCAN NCEH1 NDP NDRG2 NDUFV3 NECAB2 NEGR1 NEK7 NEXN NGF NGFR NHSL3 NIBAN1 NIBAN2 NINJ2 NKAIN1 NKAIN4 NLGN3 NLGN4X NNMT NOL12 NOP56 NOTCH1 NOVA1 NPAS3 NPC2 NPPC NPR2 NPR3 NPW NR0B1 NR4A1 NR4A2 NRARP NREP NRGN NRP1 NT5E NT5M NTF3 NTN1 NTN4 NTNG1 NTRK2 NUAK1 NUP210 NUPR1 NXPH4 OCIAD2 ODAD2 OGDHL OLFML2B OLFML3 OLIG1 OLIG2 OPTN ORC1 ORC4 OSR1 OSR2 OXCT2 OXTR P2RX5 P2RX7 P3H2 P4HA2 P4HA3 PAFAH1B3 PAK1 PALD1 PALLD PALM2AKAP2 PAM PAMR1 PAQR6 PAQR9 PARP10 PARP14 PARVA PCDH17 PCDH18 PCDH7 PCDHGC3 PCED1B PCOLCE PCOLCE2 PCSK2 PDCD1LG2 PDE1C PDE3A PDE3B PDE4B PDE5A PDGFD PDGFRB PDLIM3 PEG10 PEG3 PELI1 PERP PGM5 PGRMC2 PHAF1 PHEX PHF11 PHF21B PHLDB2 PHOSPHO2-KLHL23 PHYHIPL PICK1 PID1 PIF1 PIGB PINK1 PLAAT1 PLAAT4 PLAC8 PLAC8L1 PLAGL1 PLAU PLAUR PLD6 PLEC PLEKHB1 PLEKHG4 PLEKHH2 PLIN2 PLLP PLP1 PLP2 PLPP4 PLPPR2 PLPPR5 PLS3 PLSCR4 PLXDC2 PLXNB3 PMEPA1 PMP2 PODN PODXL2 POFUT4 POLD4 POLR2B POSTN POU3F2 POU3F3 PPP1R13L PPP1R14C PPP1R18 PPP1R3C PPP2R2B PPP2R3A PRDM8 PREX1 PRNP PROCR PRR16 PRR22 PRRX2 PRSS23 PRXL2A PSD PTGER4 PTGR1 PTHLH PTN PTP4A3 PTPRE PTPRM PTPRN PTPRR PTPRZ1 PTTG1IP PTX3 PXDN PXK QPRT RAB11FIP5 RAB23 RAB27B RAB33A RAB43 RAC3 RAMP2 RANBP3L RAP1GAP RAPGEF4 RASA1 RASA4 RASD2 RASGRP3 RASL10B RBM38 RBM47 RBM7 RBP1 RBP4 RCAN2 RCN3 RCOR2 RDH10 RETREG1 RFTN1 RFX4 RGS2 RGS4 RGS5 RHPN1 RIMS1 RIMS4 RIPPLY2 RLBP1 RNASE4 RNF135 RNF144A RNF149 RNF157 RNFT2 RNLS RPRML RRAS RRAS2 RSPO3 RSU1 RTKN RTN4R RTN4RL1 RTN4RL2 RUBCNL RUNDC3A S100A10 S100A11 S100A13 S100A16 S100A2 S100A3 S100A6 S100B S1PR2 SALL2 SAMD10 SAMD9 SAMD9L SAPCD1 SAPCD2 SBK1 SCARB1 SCG2 SCG3 SCG5 SCN1A SCN3B SCRG1 SCX SDC4 SEC11C SEC24D SELENOM SEMA3B SEMA3C SEMA6A SEMA6D SEPTIN3 SEPTIN4 SERP2 SERPINB1 SERPINB2 SERPINB6 SERPINB7 SERPINE1 SERPINE2 SERPINH1 SERTAD1 SERTAD4 SFMBT2 SFXN3 SGCZ SGK1 SGMS2 SH2B3 SH2D4A SH3BGRL3 SH3BP5 SH3RF2 SH3RF3 SHC1 SHC2 SHC3 SHC4 SHROOM1 SHROOM3 SHROOM4 SIGLEC15 SINHCAF SIX2 SKIL SLAIN1 SLC10A3 SLC14A1 SLC16A3 SLC16A4 SLC1A1 SLC1A3 SLC22A15 SLC22A4 SLC24A3 SLC25A13 SLC29A2 SLC2A10 SLC30A4 SLC35F1 SLC35G2 SLC38A2 SLC38A3 SLC39A13 SLC39A4 SLC43A2 SLC46A3 SLC47A1 SLC5A12 SLC6A11 SLC7A11 SLC8B1 SLC9A7 SLC9A9 SLCO3A1 SLCO4A1 SLFN5 SLIT3 SLITRK1 SLITRK6 SMAD6 SMAD7 SMAGP SMIM14 SMIM45 SMPD1 SMPDL3A SNAI2 SNAP25 SNED1 SNPH SNX10 SNX9 SOCS5 SORBS2 SORCS2 SORL1 SOX1 SOX10 SOX2 SOX21 SOX3 SOX5 SOX6 SOX8 SP100 SPARC SPATA20 SPDL1 SPOCD1 SPP1 SPRY1 SPSB1 SPSB4 SPTBN1 SPTBN2 SQLE SQOR SQSTM1 SRGN SRPX2 SSC5D SSH1 SSH3 ST3GAL6 ST6GALNAC2 ST6GALNAC5 STAC2 STAMBPL1 STAT5A STC2 STING1 STK17B STK32B STK38L STX1A SULF1 SUN3 SUSD5 SVEP1 SVIL SYNDIG1 SYNE3 SYP SYT1 SYTL2 SZT2 TAFA5 TAGLN TAMALIN TAX1BP3 TBC1D2 TBC1D2B TBCEL TBX21 TBX3 TCEAL3 TCEAL5 TCEAL6 TCFL5 TCIRG1 TDO2 TENM2 TENM4 TENT5A TERT TEX15 TFPI TGFB2 TGFBI TGFBR2 TGM2 THAP6 THBD THBS1 THBS2 THSD4 TICAM2 TIFA TIMP1 TIMP4 TLR3 TLR4 TM7SF2 TMBIM1 TMC6 TMED7-TICAM2 TMEFF2 TMEM106A TMEM121 TMEM121B TMEM145 TMEM154 TMEM158 TMEM170B TMEM171 TMEM184A TMEM198 TMEM229B TMEM255B TMEM278 TMEM35B TMPRSS5 TMSB10 TMSB4X TMSB4Y TMTC2 TNFAIP2 TNFRSF12A TNFRSF19 TNFSF12 TNFSF4 TNK1 TNS1 TNS3 TOLLIP TOP1MT TOR4A TOX3 TP53INP2 TPBG TPD52 TPD52L1 TPM1 TPM2 TPM4 TRAF4 TRAM2 TRANK1 TRAP1 TREX2 TRIL TRIM21 TRIM22 TRIM34 TRIM38 TRIM6-TRIM34 TRIM68 TRIP6 TRPC4 TSHZ3 TSPAN12 TSPAN13 TSPAN33 TSPAN4 TSPAN5 TSPAN7 TTC39C TTC7A TTYH1 TTYH2 TUBB2B TWIST1 TYMS UBA7 UBB UBE2H UCP2 UGCG UGT8 ULBP2 ULK2 UNC13A UNC5B UNC80 USP53 VASN VASP VAT1 VAV3 VCAM1 VCL VDR VEGFA VEGFC VGF VGLL3 VIM VPS50 VSTM2B VWA1 VXN WBP1L WDR1 WDR5B WDR86 WIPI1 WNK2 WNT5A WNT5B WNT6 WSCD1 WWC1 YPEL5 ZBTB38 ZDHHC22 ZNF276 ZNF503 ZNF704 ZNFX1

Column: 41598_2018_26081_MOESM5_ESM.xlsx-attribute_Schutle_et_al-nodeName
Caption: Supplementary Table S4
Genes (645): A2M ABAT ABCA3 ABLIM3 ACSBG1 ADAP2 ADCYAP1R1 ADGRA1 ADGRB2 ADGRB3 ADGRG1 ADGRL3 ADORA2B ADORA3 AEBP1 AGT AIF1 AIF1L AKR1B10 AKR1C1 AKR1C3 ALDH1A3 ALDH5A1 ALPK2 AMER2 AMIGO2 ANK2 ANLN ANXA3 AOPEP AOX1 APBA2 APCDD1 APOBEC3B APOC1 APOD APOE AQP1 AQP4 ARC ARHGAP11A ARHGAP18 ARNT2 ASCL1 ASPNAT ASRGL1 ASTN1 ATCAY ATP1A2 ATP1B2 ATP6V0E2 ATP6V1G2 ATP8B1 AXL B3GAT1 BAALC BAG2 BBOX1 BCAN BCAR3 BDKRB1 BDNF BEX2 BICC1 BMP7 BMPR1B BNC2 BRINP3 BTG2 C11orf96 C12orf75 C1QA C1QB C1QC C1orf226 C1orf54 C2orf72 C2orf80 C3AR1 C3orf70 C5orf46 CA2 CADM2 CAV1 CCDC184 CCN1 CCN2 CCND2 CCPG1 CD109 CD14 CD163 CD200 CD55 CD70 CD93 CDC42EP3 CDC6 CDH10 CDH5 CEBPA CELF2 CELSR2 CENPW CEP55 CHD7 CHI3L2 CHL1 CHST11 CITED1 CKB CLDN5 CLEC5A CLIP2 CLMP CMKLR2 CNGA3 CNN2 CNR1 COBL COL12A1 COL1A1 COL1A2 COL5A1 COL6A2 COL6A3 COL8A1 COL9A3 COLEC12 COLGALT2 CORO2B CPA4 CPE CPLX1 CPNE4 CPNE5 CPS1 CPVL CPXM1 CRB1 CRISPLD1 CRMP1 CRYAB CRYL1 CSPG5 CST3 CTNNA2 CTNND2 CX3CL1 CX3CR1 CXCL16 CXCR4 CXXC4 CYFIP2 CYP1B1 DCBLD1 DCHS1 DCLK1 DCX DDX25 DENND2A DEPDC1 DEPDC7 DIPK1C DLL1 DNALI1 DOK5 DPP6 DPYSL5 DRAXIN DSCAM DTNA ECM1 EDIL3 EDN1 EDNRB EFS ELAVL3 ELF4 ELL2 ELOVL2 ENHO EOGT EPCIP EPHA2 EVA1A EYA2 F13A1 FABP7 FAM107A FAM131B FAM149A FAM181B FAM228B FAP FAT3 FAT4 FBN1 FCER1G FCGBP FCGRT FEZ1 FGF1 FGF13 FGFBP3 FGL2 FHL2 FIBIN FLNB FLRT3 FNDC4 FOS FOSL1 FREM2 FXYD5 FXYD6 FZD3 GAB2 GAL3ST4 GALNT15 GALR1 GAP43 GAREM2 GAS1 GAS2 GAS7 GFAP GIMAP4 GLDC GLIPR1 GLT8D2 GNAZ GNG4 GPM6A GPM6B GPR155 GPR176 GPR19 GPR34 GPR37L1 GPRASP1 GPRC5A GPRC5B GPX8 GRIA2 GRIA3 GRIK1 GULP1 H2BC21 HCLS1 HES5 HES6 HEY1 HEY2 HLA-DRA HMMR HOPX HOXB7 HOXC6 HS3ST3A1 ID4 IGDCC4 IGFBP2 IGFBP6 IGFBPL1 IGSF11 IL13RA1 IL15 IL17D IL1R1 IL33 IL6 IL7R INHBA INSM1 INSYN1 IRS1 IRX3 ITGA3 ITGA4 ITGA5 ITGA7 ITM2A JAM2 KBTBD11 KCNA2 KCND2 KCND3 KCNH2 KCNIP1 KCNJ10 KCNJ16 KCNN2 KCNN4 KCNQ2 KDELR3 KIF1A KIF20A KIF5C KLF15 KLF5 KLHDC8A KLHDC9 KRT18 KRT8 KRT80 KRT81 KRTAP1-5 KYNU L1CAM LACTB LAMB3 LAMP5 LAPTM5 LGI1 LHFPL3 LHFPL4 LHX2 LINGO1 LIX1 LMF1 LMO1 LMO2 LOC728392 LOX LOXL1 LOXL2 LPL LRATD1 LRIG3 LRP1B LRP4 LRRC3B LRRC4 LRRC4B LRRN1 LRRN3 LRRTM2 LSAMP LTF LUM LY86 MAGEA1 MAGEA12 MAGEA6 MAN1A1 MAN1C1 MAP2 MAP6 MAPT MARK1 MASTL MEGF6 MEOX2 MET MFAP2 MICAL2 MICB MLC1 MLPH MME MMP1 MMP3 MOB3B MPPED2 MS4A7 MSC MSRB3 MT1M MT3 MTFR2 MVP MYBPC1 MYH9 MYOF NABP1 NACAD NAT1 NCALD NCAM1 NCAN NCEH1 NDRG2 NDRG4 NECTIN3 NEIL3 NELL2 NES NEUROD1 NEXN NFIA NGF NIM1K NKAIN3 NKAIN4 NLGN1 NLGN4X NMB NME5 NOL4 NOVA1 NPAS3 NPDC1 NQO1 NR2E1 NRCAM NRXN1 NRXN2 NSG1 NT5DC1 NTN4 NTRK2 NXPH1 OLFM1 OLIG1 OLIG2 P2RY12 PALD1 PALM PAPSS2 PAQR6 PAWR PCDH17 PCDH19 PCDH8 PCDH9 PCSK1N PDE1C PDE4B PDE8B PDLIM1 PDPN PDZD4 PDZRN4 PEG3 PERP PGCKA1 PHACTR2 PHACTR3 PHLDA2 PHYHIPL PIPOX PLAC8 PLAU PLAUR PLCB4 PLK1 PLK2 PLLP PLP1 PLP2 PLPP4 PLPPR5 PLS1 PLTP PMAIP1 PMP2 PNMA8A POPDC3 POU3F2 POU3F3 PPFIBP2 PREX1 PROCR PROM1 PROX1 PRR16 PRSS23 PRXL2A PSD2 PTGDS PTGFR PTPRD PTPRZ1 RAB27A RAB39B RAMP2 RAPGEF4 RASD1 RASGRP1 RASSF2 RBM24 REEP1 RFTN2 RFX4 RGMA RGS1 RHOJ RHOU RIPK4 RIT2 RNASE6 RND2 RNF180 ROBO2 RPE65 RPH3A RPRML RRAGD RRAS2 RUBCNL RYR3 S100A2 S100B SALL2 SALL3 SASS6 SBK1 SCG3 SCRG1 SCUBE2 SDC1 SEMA3C SEMA5B SEMA6A SEMA6D SEPTIN3 SERPINA3 SERPINB2 SERPINB7 SERPING1 SEZ6L SGMS2 SHC2 SHC3 SHCBP1 SHD SIGLEC15 SKA1 SLA SLAIN1 SLC12A8 SLC15A2 SLC16A14 SLC16A7 SLC16A9 SLC1A2 SLC1A3 SLC22A17 SLC24A3 SLC25A18 SLC25A43 SLC35F1 SLC40A1 SLC4A4 SLC6A1 SLFN5 SLIT1 SLITRK3 SMAD3 SMAD7 SMAGP SMTN SNAI2 SNTG1 SORCS3 SORL1 SOX11 SOX2 SOX6 SOX8 SPANXB1 SPARCL1 SPATA6 SPHK1 SPON1 SPRY1 SPRY4 SRD5A1 SRSF12 ST3GAL5 STC2 STEAP1 STK26 STMN3 STMN4 STXBP5 SVIL SYBU SYNC SYT11 SYT17 TAFA5 TAGLN3 TBX3 TCEAL2 TCF19 TENM3 TFAP2C TGFBI THBS1 THBS4 THSD7A TIGD7 TIMP4 TK1 TLE2 TM7SF2 TMEM145 TMEM170B TMEM176A TMEM178A TMEM178B TMEM200A TMEM255A TMEM35A TMOD1 TMT1B TNFAIP8 TNFSF13B TOX2 TOX3 TPBG TRAM2 TREM2 TRIL TRIM9 TSPAN11 TSPAN7 TTF2 TTYH1 TTYH2 TUBB2B TWIST1 TWIST2 TYROBP UBE2QL1 ULBP2 VANGL1 VANGL2 VEGFC VGF VSIG4 VXN WASF3 WNT5A XKR4 ZBTB16 ZFP3 ZNF334 ZNF423 ZNF610 ZNF704 ZNF711 ZNF853

Column: 41598_2018_26081_MOESM4_ESM.xlsx-CorrelationNet_Suva_et_al-Source
Caption: Supplementary Table S3
Genes (1327): ABCA3 ABCC3 ABI3BP ABLIM3 ACAP3 ACSBG1 ACSM2A ACSS1 ACTA2 ACTC1 ACTN1 ACTN2 ADA ADA2 ADAM11 ADAMTS1 ADAMTS5 ADGRA1 ADGRB1 ADGRG1 ADGRG4 ADGRL3 ADGRV1 ADM ADRA1B ADRA1D ADRB2 ADTRP AFAP1 AFF3 AFP AHNAK AHNAK2 AIF1L AIG1 AJUBA AK5 AKR1B10 AKR1C1 ALDH1L2 ALDH5A1 ALG2 ALPK2 AMIGO2 ANGPT1 ANKRD20A1 ANPEP ANTXR2 ANXA2 ANXA5 AOPEP AOX1 APBA2 APCDD1L APOC2 APOD APOL3 APPL2 ARC ARHGAP10 ARHGAP18 ARHGAP23 ARHGAP24 ARHGAP42 ARHGDIG ARHGEF17 ARHGEF28 ARK2C ARL14 ARL4D ARMCX1 ARMCX2 ARPC1B ARSJ ASCL1 ASIC4 ASPN ASPNAT ASRGL1 ASS1 ASTN1 ATCAY ATF3 ATG4A ATOSB ATP10B ATP10D ATP1A2 ATP1A3 ATP1B2 ATP2B4 ATP8B1 ATXN1 AVPI1 AXL AZGP1 B3GALT4 B3GAT1 B3GNT9 B4GALNT3 B4GALNT4 BAALC BACE1 BAG3 BAIAP2L1 BASP1 BCAN BCAR3 BCAS1 BCHE BCL2L1 BCL7A BDH1 BDNF BEND6 BGN BHLHE40 BICC1 BMAL2 BMF BMP7 BMP8B BMPER BPGM BRME1 BRSK2 BST1 BTBD6 BTN3A3 C12orf75 C16orf89 C1R C1S C1orf115 C1orf198 C1orf21 C1orf226 C1orf94 C2CD4D C2orf72 C3orf70 C8orf48 CA14 CABP4 CACNA1H CACNG4 CADM4 CALCOCO2 CALD1 CALHM5 CAMK1 CAMKK1 CAMKV CAPG CASP1 CASP4 CASP5 CAST CAV1 CAV2 CAVIN1 CBX7 CCDC186 CCDC78 CCDC80 CCDC88C CCL2 CCL26 CCN1 CCN2 CCND2 CCNDBP1 CCPG1 CD109 CD151 CD24 CD274 CD2AP CD44 CD55 CD59 CDC42EP3 CDCA7 CDH11 CDH3 CDHR1 CDIP1 CDK15 CEBPA CEBPB CELF2 CELSR2 CELSR3 CEMIP CENPV CERCAM CERS1 CERS4 CFH CFHR1 CFL2 CH25H CHAC1 CHADL CHD7 CHDH CHRM1 CHRM2 CHST1 CHST11 CHST6 CHSY3 CIMIP2C CITED1 CITED2 CKB CKMT1A CLCF1 CLDN1 CLIC3 CLIP4 CLMB CLMP CLSTN2 CLSTN3 CLUL1 CMTM5 CMTM7 CMTM8 CNN1 CNN2 CNTFR COBL COL12A1 COL18A1 COL19A1 COL1A1 COL1A2 COL20A1 COL21A1 COL3A1 COL5A1 COL5A2 COL6A1 COL6A2 COL6A3 COL7A1 COL8A1 COL8A2 COL9A1 COL9A3 COLGALT2 COPZ2 CORO7 CPA4 CPE CPLX1 CPNE4 CPQ CPT1C CPVL CPXM1 CPZ CRABP2 CRIM1 CRIP1 CRISPLD1 CRLF1 CRYAB CSAG1 CSDC2 CSGALNACT1 CSPG5 CSRP1 CTF1 CTNND2 CTNS CTSB CTSD CTSL CTSV CTXN1 CX3CL1 CXCL12 CXCL8 CXCR5 CYB561 CYB5R2 CYBRD1 CYFIP2 CYGB CYLD CYRIB CYTH3 DAAM2 DAB2 DACT1 DAPK1 DBI DBNDD1 DCBLD2 DCN DCX DDR2 DDX60 DEPP1 DGAT2 DHODH DHRS13 DHX58 DIPK2B DIRAS1 DIXDC1 DKK1 DKK3 DLK1 DLL1 DLL3 DLX2 DMKN DNAH9 DNAJB4 DNAJB9 DNAJC15 DNASE1L1 DNM1 DOCK10 DOK5 DPF1 DPP6 DPYSL5 DSE DSP DUSP23 DYNLT3 ECM1 EDIL3 EDN1 EDNRA EEF1A2 EFEMP1 EFEMP2 EHD2 ELF4 ELK3 ELL2 ELMO1 ELOVL2 EMILIN3 EMP1 ENHO ENOSF1 EPAS1 EPG5 EPHA2 EPHA4 EPHA5 EPHB2 EPHB3 EPHX2 EPS8L2 ERMN ETV1 ETV4 ETV5 EVC2 EVI2A EXT1 EXTL1 EYA2 F12 F2R F2RL2 F3 F8 FABP5 FABP7 FAM114A1 FAM13C FAM167A FAM178B FAM180A FAM181B FAM20C FAM222A FAM241A FAP FAR2 FAS FAT1 FAT4 FBLL1 FBLN5 FBN1 FBN3 FBXO32 FBXO41 FBXO8 FBXW4 FCHO1 FDFT1 FGF14 FGF7 FGFBP3 FGL2 FHIT FHL1 FHL2 FIBCD1 FILIP1L FLNB FLNC FLRT2 FMN1 FMN2 FN1 FNDC10 FOLH1 FOS FOSB FOSL1 FOSL2 FOXC2 FOXD1 FOXJ1 FOXL1 FREM2 FRMD4A FRMD6 FSIP1 FST FSTL1 FURIN FUT9 FXYD1 FXYD5 FXYD6 FXYD7 FZD2 FZD3 FZD7 FZD8 G0S2 GAB2 GABARAPL1 GABRA5 GABRD GAD1 GADD45B GADD45G GALC GALNT10 GALNT5 GAREM2 GAS1 GAS6 GAS7 GASK1A GASK1B GBP1 GBP2 GBP3 GCK GCNT4 GCSH GDAP1L1 GDF6 GDPD5 GEM GFPT2 GJA1 GJB1 GLB1L2 GLCCI1 GLDC GLIPR1 GLIS1 GLMP GLRX GLS GLT8D2 GNG2 GNG4 GNG7 GOLM1 GPM6A GPM6B GPR155 GPR176 GPR68 GPRC5B GPRC5C GPX8 GREM1 GREM2 GRHL1 GRIK3 GRN GYG2 H1-10 HACD1 HAPLN4 HBA1 HBEGF HEBP2 HECW1 HECW2 HEG1 HEPH HERC3 HERC5 HERC6 HES6 HEY2 HFE HIC1 HIP1R HIVEP2 HIVEP3 HLA-B HLA-C HLA-E HMGCS1 HOMER1 HOXA10 HOXB2 HOXB3 HOXB4 HOXB6 HOXB7 HOXB9 HRCT1 HRH1 HRK HS3ST3B1 HS6ST2 HSD17B2 HSD3B7 HSPA1A HSPA2 HSPB6 HTATIP2 HTRA3 HYI ICA1 ID1 ID4 IER3 IFI27L2 IFI35 IFI44 IFITM1 IFITM10 IFITM2 IFITM3 IGFBP4 IGFBP5 IGFBP6 IGFBP7 IGIP IGSF11 IGSF3 IL11 IL15 IL15RA IL1R1 IL32 IL4R IL6 IL7R IMPA2 INAVA INHBA INPP1 INSIG2 INSM1 INSYN2B IQCK IRAK2 IRF1 IRF9 IRS1 ISY1-RAB43 ISYNA1 ITGA1 ITGA11 ITGA3 ITGA5 ITGB1 ITGB2 ITGB5 ITGBL1 ITIH6 ITPRIP ITPRIPL2 JHY JPH4 KBTBD11 KCNAB3 KCND2 KCNF1 KCNG1 KCNH2 KCNIP1 KCNIP2 KCNJ10 KCNN4 KCNQ2 KCTD11 KIF1A KIF21A KIF5C KIRREL1 KIRREL3 KITLG KLF10 KLF15 KLF5 KLF7 KLHDC8A KLHL23 KNOP1 KRT14 KRT16 KRT17 KRT18 KRT7 KRTAP1-5 LAMA1 LAMA4 LAMB3 LAMC3 LAMP2 LAMP5 LAPTM4B LATS2 LAYN LBH LDHA LDLRAD3 LGALS1 LGALS3 LGALS9 LGI2 LHFPL3 LHFPL4 LHX2 LIF LIFR LIMCH1 LIMS2 LINGO1 LKAAEAR1 LMCD1 LMO7 LMOD1 LOX LOXL1 LOXL2 LPL LPXN LRMDA LRP10 LRP4 LRP8 LRRC15 LRRC17 LRRC4 LRRK2 LRRTM2 LSAMP LTBP1 LTBP2 LUM LURAP1L LY96 LYPD6B LYSMD3 MACROD1 MAFK MAGEA12 MAGEC2 MAGED2 MAMDC2 MAN1A1 MAN1C1 MAN2B2 MANEAL MAP10 MAP1LC3A MAP2 MAP3K1 MAP3K7CL MAP6D1 MAPK4 MAPK7 MAPK8IP2 MARCHF4 MARCKSL1 MAST1 MBNL1 MBNL2 MBNL3 MCF2L MDFI MDGA1 MDGA2 ME1 ME3 MEAK7 MERTK MET METRN MEX3A MFAP2 MFAP4 MFAP5 MFRP MGARP MGAT4A MIA MICA MICAL2 MICB MKX MLC1 MLPH MME MMP1 MMP14 MMP15 MMP2 MMP24 MN1 MNX1 MOCS1 MOSPD2 MOXD1 MPP4 MPP7 MR1 MRC2 MSC MSRB3 MT1E MT3 MTMR11 MTSS1 MVP MXRA5 MXRA7 MXRA8 MYADM MYBL1 MYBL2 MYD88 MYH11 MYH14 MYH9 MYL12A MYL9 MYLK MYO1C MYO1D MYO1E MYOF MYRF MYT1 NABP1 NALF1 NALF2 NAT1 NAV3 NBR1 NCALD NCAN NCEH1 NDP NDRG2 NDUFV3 NECAB2 NEGR1 NEK7 NEXN NGF NGFR NHSL3 NIBAN1 NIBAN2 NINJ2 NKAIN1 NKAIN4 NLGN3 NLGN4X NNMT NOL12 NOP56 NOTCH1 NOVA1 NPAS3 NPC2 NPPC NPR2 NPR3 NPW NR0B1 NR4A1 NR4A2 NRARP NREP NRGN NRP1 NT5E NT5M NTF3 NTN1 NTN4 NTNG1 NTRK2 NUAK1 NUP210 NUPR1 NXPH4 OCIAD2 ODAD2 OGDHL OLFML2B OLFML3 OLIG1 OLIG2 OPTN ORC1 ORC4 OSR1 OSR2 OXCT2 OXTR P2RX5 P2RX7 P3H2 P4HA2 P4HA3 PAFAH1B3 PAK1 PALD1 PALLD PALM2AKAP2 PAM PAMR1 PAQR6 PAQR9 PARP10 PARP14 PARVA PCDH17 PCDH18 PCDH7 PCDHGC3 PCED1B PCOLCE PCOLCE2 PCSK2 PDCD1LG2 PDE1C PDE3A PDE3B PDE4B PDE5A PDGFD PDGFRB PDLIM3 PEG10 PEG3 PELI1 PERP PGM5 PGRMC2 PHAF1 PHEX PHF11 PHF21B PHLDB2 PHOSPHO2-KLHL23 PHYHIPL PICK1 PID1 PIF1 PIGB PINK1 PLAAT1 PLAAT4 PLAC8 PLAC8L1 PLAGL1 PLAU PLAUR PLD6 PLEC PLEKHB1 PLEKHG4 PLEKHH2 PLIN2 PLLP PLP1 PLP2 PLPP4 PLPPR2 PLPPR5 PLS3 PLSCR4 PLXDC2 PLXNB3 PMEPA1 PMP2 PODN PODXL2 POFUT4 POLD4 POLR2B POSTN POU3F2 POU3F3 PPP1R13L PPP1R14C PPP1R18 PPP1R3C PPP2R2B PPP2R3A PRDM8 PREX1 PRNP PROCR PRR16 PRR22 PRRX2 PRSS23 PRXL2A PSD PTGER4 PTGR1 PTHLH PTN PTP4A3 PTPRE PTPRM PTPRN PTPRR PTPRZ1 PTTG1IP PTX3 PXDN PXK QPRT RAB11FIP5 RAB23 RAB27B RAB33A RAB43 RAC3 RAMP2 RANBP3L RAP1GAP RAPGEF4 RASA1 RASA4 RASD2 RASGRP3 RASL10B RBM38 RBM47 RBM7 RBP1 RBP4 RCAN2 RCN3 RCOR2 RDH10 RETREG1 RFTN1 RFX4 RGS2 RGS4 RGS5 RHPN1 RIMS1 RIMS4 RIPPLY2 RLBP1 RNASE4 RNF135 RNF144A RNF149 RNF157 RNFT2 RNLS RPRML RRAS RRAS2 RSPO3 RSU1 RTKN RTN4R RTN4RL1 RTN4RL2 RUBCNL RUNDC3A S100A10 S100A11 S100A13 S100A16 S100A2 S100A3 S100A6 S100B S1PR2 SALL2 SAMD10 SAMD9 SAMD9L SAPCD1 SAPCD2 SBK1 SCARB1 SCG2 SCG3 SCG5 SCN1A SCN3B SCRG1 SCX SDC4 SEC11C SEC24D SELENOM SEMA3B SEMA3C SEMA6A SEMA6D SEPTIN3 SEPTIN4 SERP2 SERPINB1 SERPINB2 SERPINB6 SERPINB7 SERPINE1 SERPINE2 SERPINH1 SERTAD1 SERTAD4 SFMBT2 SFXN3 SGCZ SGK1 SGMS2 SH2B3 SH2D4A SH3BGRL3 SH3BP5 SH3RF2 SH3RF3 SHC1 SHC2 SHC3 SHC4 SHROOM1 SHROOM3 SHROOM4 SIGLEC15 SINHCAF SIX2 SKIL SLAIN1 SLC10A3 SLC14A1 SLC16A3 SLC16A4 SLC1A1 SLC1A3 SLC22A15 SLC22A4 SLC24A3 SLC25A13 SLC29A2 SLC2A10 SLC30A4 SLC35F1 SLC35G2 SLC38A2 SLC38A3 SLC39A13 SLC39A4 SLC43A2 SLC46A3 SLC47A1 SLC5A12 SLC6A11 SLC7A11 SLC8B1 SLC9A7 SLC9A9 SLCO3A1 SLCO4A1 SLFN5 SLIT3 SLITRK1 SLITRK6 SMAD6 SMAD7 SMAGP SMIM14 SMIM45 SMPD1 SMPDL3A SNAI2 SNAP25 SNED1 SNPH SNX10 SNX9 SOCS5 SORBS2 SORCS2 SORL1 SOX1 SOX10 SOX2 SOX21 SOX3 SOX5 SOX6 SOX8 SP100 SPARC SPATA20 SPDL1 SPOCD1 SPP1 SPRY1 SPSB1 SPSB4 SPTBN1 SPTBN2 SQLE SQOR SQSTM1 SRGN SRPX2 SSC5D SSH1 SSH3 ST3GAL6 ST6GALNAC2 ST6GALNAC5 STAC2 STAMBPL1 STAT5A STC2 STING1 STK17B STK32B STK38L STX1A SULF1 SUN3 SUSD5 SVEP1 SVIL SYNDIG1 SYNE3 SYP SYT1 SYTL2 SZT2 TAFA5 TAGLN TAMALIN TAX1BP3 TBC1D2 TBC1D2B TBCEL TBX21 TBX3 TCEAL3 TCEAL5 TCEAL6 TCFL5 TCIRG1 TDO2 TENM2 TENM4 TENT5A TERT TEX15 TFPI TGFB2 TGFBI TGFBR2 TGM2 THAP6 THBD THBS1 THBS2 THSD4 TICAM2 TIFA TIMP1 TIMP4 TLR3 TLR4 TM7SF2 TMBIM1 TMC6 TMED7-TICAM2 TMEFF2 TMEM106A TMEM121 TMEM121B TMEM145 TMEM154 TMEM158 TMEM170B TMEM171 TMEM184A TMEM198 TMEM229B TMEM255B TMEM278 TMEM35B TMPRSS5 TMSB10 TMSB4X TMSB4Y TMTC2 TNFAIP2 TNFRSF12A TNFRSF19 TNFSF12 TNFSF4 TNK1 TNS1 TNS3 TOLLIP TOP1MT TOR4A TOX3 TP53INP2 TPBG TPD52 TPD52L1 TPM1 TPM2 TPM4 TRAF4 TRAM2 TRANK1 TRAP1 TREX2 TRIL TRIM21 TRIM22 TRIM34 TRIM38 TRIM6-TRIM34 TRIM68 TRIP6 TRPC4 TSHZ3 TSPAN12 TSPAN13 TSPAN33 TSPAN4 TSPAN5 TSPAN7 TTC39C TTC7A TTYH1 TTYH2 TUBB2B TWIST1 TYMS UBA7 UBB UBE2H UCP2 UGCG UGT8 ULBP2 ULK2 UNC13A UNC5B UNC80 USP53 VASN VASP VAT1 VAV3 VCAM1 VCL VDR VEGFA VEGFC VGF VGLL3 VIM VPS50 VSTM2B VWA1 VXN WBP1L WDR1 WDR5B WDR86 WIPI1 WNK2 WNT5A WNT5B WNT6 WSCD1 WWC1 YPEL5 ZBTB38 ZDHHC22 ZNF276 ZNF503 ZNF704 ZNFX1
